Paper: PMC4618846
Gene lists read by software from the paper's tables and supplementary files (Rummagene). Names were converted to human gene symbols, whatever the organism studied; row order is not kept.

Column: pone.0140862.s004.xlsx-Sheet1-S3_Table_The_800_up-regulated_and_the_1698_down-regulated_different_genes_identified_in_PCa_samples_and_normal_samples
Caption: negative binomial distribution for 374 prostate cancers samples and 52 normal controls from TCGA (**S3 Table**)  The 800 up-regulated and the 1698 down-regulated different genes identified in PCa samples and normal samples.(XLSX)  Click here for additional data file
Genes (2260): A1CF, AARD, ABCA4, ABCC3, ABCC4, ABCC9, ABCD2, ABCG2, ABCG4, ABHD6, ABO, ACACB, ACAN, ACE, ACE2, ACER1, ACOT11, ACOX2, ACP7, ACSF2, ACSL4, ACSL6, ACSM1, ACSM5, ACSS3, ACTA2, ACTC1, ACTG2, ACTL10, ADAM2, ADAM21, ADAMTS15, ADAMTS18, ADAMTS5, ADCY5, ADCY8, ADCYAP1R1, ADGRA2, ADGRB3, ADGRD1, ADGRD2, ADGRF4, ADGRG2, ADGRG6, ADGRL3, ADGRV1, ADH1B, ADM2, ADORA2B, ADPRHL1, ADRA1A, ADRA1B, ADRA1D, ADRA2A, ADRA2B, ADRB1, ADRB3, ADTRP, AFAP1L2, AFF2, AGMAT, AGMO, AGR3, AGTR1, AHNAK2, AIF1L, AJAP1, AJUBA, AK5, AKAP19, AKR1B1, AKR1C2, ALB, ALDH1A2, ALDH1A3, ALDH1L2, ALDH3A1, ALOX15, AMACR, AMH, AMHR2, AMOT, AMPH, ANGPT1, ANGPTL1, ANGPTL3, ANK2, ANKRD30A, ANKRD34B, ANKRD45, ANKRD53, ANO1, ANO4, ANO5, ANO6, ANP32E, ANXA13, ANXA6, ANXA8, ANXA8L1, ANXA9, AOC3, AOX1, APBA2, APCDD1L, APLN, APOA2, APOB, APOBEC3C, APOBEC3D, APOBEC3F, APOBEC3G, APOBR, APOC1, APOC2, APOC3, APOE, APOF, APOH, AQP2, AQP5, AQP9, ARC, AREG, ARFGEF3, ARHGAP20, ARHGAP23, ARHGDIG, ARHGEF25, ARHGEF26, ARHGEF28, ARHGEF38, ARK2C, ARL10, ARL14, ARL4D, ARMC3, ARMCX1, ARMH4, ARSF, ARX, ASB12, ASB2, ASB5, ASF1B, ASIC2, ASIC3, ASPA, ASPH, ASPHD1, ASPM, ASPN, ASS1, ASTL, ASTN1, ASXL3, ATAD3C, ATCAY, ATG9B, ATP10B, ATP13A4, ATP1A2, ATP1A4, ATP1B1, ATP1B2, ATP2A3, ATP2B3, ATP2B4, ATP6V0A4, ATP6V0D2, ATP6V1B1, ATP6V1G3, ATP8A2, ATRNL1, AURKB, AVPI1, B3GALT2, B3GALT5, B3GAT1, B3GNT3, B3GNT4, B3GNT6, B3GNT8, B3GNT9, B4GALNT1, B4GALNT4, BAIAP2L2, BAIAP3, BANK1, BARX1, BCAM, BCAN, BCHE, BCL11A, BCL2, BCO1, BDKRB2, BDNF, BEAN1, BEND3, BEND4, BEND5, BHLHA15, BHMT2, BICD1, BIK, BIRC5, BMERB1, BMP5, BMPER, BNC1, BNC2, BNIPL, BOP1, BRINP2, BRSK2, BTN1A1, BUB1, BUB1B, C10orf95, C11orf87, C12orf56, C12orf75, C14orf132, C14orf39, C16orf89, C19orf18, C1QL1, C1QTNF1, C1QTNF7, C1QTNF9B, C20orf202, C20orf204, C22orf23, C2CD4C, C2orf72, C3orf70, C4A, C5orf34, C7, CA12, CA14, CA2, CA4, CABP4, CACHD1, CACNA1D, CACNA1F, CACNA2D3, CACNB1, CALD1, CAMK1D, CAMK1G, CAMK2N2, CAMK4, CAMKK2, CAMP, CAND2, CAP2, CAPG, CAPN6, CAPN8, CAPNS2, CAPZA3, CARD6, CARMIL2, CARTPT, CASKIN1, CASQ2, CATSPERB, CATSPERQ, CAV1, CAV2, CAVIN1, CAVIN2, CBLC, CBLN4, CBR3, CBS, CBX2, CCBE1, CCDC110, CCDC154, CCDC158, CCDC178, CCDC181, CCDC198, CCDC3, CCDC40, CCDC60, CCDC69, CCDC78, CCDC8, CCDC80, CCDC83, CCDC85A, CCDC89, CCK, CCKBR, CCL11, CCL17, CCL18, CCN5, CCN6, CCNA2, CCNB2, CCND2, CCNI2, CCNJL, CD163L1, CD177, CD200, CD300LG, CD38, CD40, CD52, CD84, CDC20, CDC25C, CDC42EP3, CDC45, CDCA3, CDCA5, CDCA8, CDH16, CDH18, CDH19, CDH22, CDH23, CDH4, CDH7, CDH8, CDHR1, CDHR4, CDIN1, CDK15, CDK18, CDK5R1, CDKL1, CDKL2, CDKN2A, CDKN3, CDO1, CDSN, CDX4, CEACAM21, CEACAM6, CECR2, CELF2, CELF5, CELSR2, CELSR3, CEND1, CENPA, CENPF, CENPM, CENPN, CEP126, CEP55, CERK, CERS3, CERS4, CES1, CES5A, CETP, CFAP157, CFAP300, CFAP65, CFAP90, CFD, CFL2, CGREF1, CHAD, CHD5, CHDH, CHEK1, CHI3L1, CHIA, CHIT1, CHP2, CHRD, CHRDL1, CHRDL2, CHRFAM7A, CHRM2, CHRNA4, CHRNA7, CHST11, CHST2, CHST3, CHST6, CHST9, CHTF18, CIART, CIBAR1, CIDEC, CIMAP1D, CKAP2L, CKMT2, CLCA2, CLCA4, CLCNKB, CLDN1, CLDN16, CLDN19, CLDN2, CLDN3, CLDN8, CLEC18A, CLEC18B, CLEC3A, CLEC9A, CLIC4, CLIC6, CLIP3, CLIP4, CLMB, CLMP, CLNK, CLPSL1, CLSTN2, CLU, CLVS2, CLXN, CMTM5, CNN1, CNR1, CNTFR, CNTN1, CNTNAP4, COL10A1, COL13A1, COL17A1, COL19A1, COL21A1, COL23A1, COL2A1, COL4A6, COL6A5, COL9A1, COL9A2, COLEC10, COLEC12, COMP, CORO1C, CORO2B, COXFA4L3, CPA6, CPAMD8, CPB1, CPB2, CPEB1, CPED1, CPLX1, CPNE5, CPNE6, CPNE7, CPT1B, CPXM1, CPZ, CRABP1, CRABP2, CRACD, CRACR2B, CRHBP, CRIP3, CRISP1, CRISP2, CRNN, CRTAC1, CRYAB, CRYBA2, CRYBA4, CRYBG2, CRYGD, CRYGN, CRYGS, CSPG4, CSPG5, CSRNP3, CSRP1, CST2, CST4, CST6, CSTA, CTF1, CTHRC1, CTNNA2, CTNND2, CTSE, CTTNBP2, CTU1, CXCL11, CXCL13, CXCL14, CXCL17, CXCR1, CXCR2, CYB561A3, CYP11A1, CYP19A1, CYP1A2, CYP21A2, CYP24A1, CYP26B1, CYP27A1, CYP27C1, CYP2D7, CYP2E1, CYP2J2, CYP2W1, CYP3A5, CYP3A7, CYP4B1, CYP4F12, CYP4F22, CYP4F8, CYSLTR2, CYSRT1, DAAM2, DAPL1, DAPP1, DAZ1, DAZ2, DBNDD1, DBNDD2, DCAF12L1, DCC, DCHS2, DCN, DCST2, DDIT4, DDIT4L, DDO, DDR2, DEFB1, DEFB110, DEFB125, DEFB126, DEFB127, DEFB129, DEFB131A, DEFB132, DENND2B, DENND2C, DEPDC1B, DES, DGKG, DGKH, DIAPH3, DISP3, DIXDC1, DKK1, DKK3, DLGAP2, DLGAP5, DLK2, DLL3, DLX1, DLX2, DMBT1, DMC1, DMD, DMKN, DMRT2, DNAAF3, DNAAF9, DNAH5, DNAH8, DNAJB1, DNAJB13, DNAJB4, DNAJB5, DNAJC15, DNASE1L2, DNASE1L3, DNASE2B, DOCK3, DOK4, DPP6, DPT, DPYS, DPYSL3, DRC11, DRD2, DRD5, DSC3, DSCAML1, DSG3, DSG4, DTNA, DUOX1, DUOX2, DUOXA1, DUOXA2, DUS1L, DUSP15, DUSP19, DUSP2, DUSP4, DUSP5, DYNC1I1, DYTN, DZIP1, E2F2, E2F5, EBF2, ECRG4, EDAR, EDDM3A, EDDM3B, EDIL3, EDN3, EDNRA, EDNRB, EEF1A2, EFEMP1, EFEMP2, EFHC2, EFHD1, EFNA2, EFNB1, EFS, EGF, EGFL6, EGLN3, EGR4, EHD2, EID3, ELAVL2, ELAVL3, ELF4, ELF5, ELFN2, ELL3, ELMOD1, ELSPBP1, EME2, EML6, EMX1, EMX2, EN2, ENO2, ENPP3, ENPP6, ENTPD3, ENTPD5, ENTREP2, EPB41L3, EPCAM, EPCIP, EPHA10, EPHA2, EPHA6, EPHA8, EPHB1, EPOP, EPPIN, ERBB4, ERCC6L, ERG, ERN2, ESPL1, ESPNL, ESRP2, ETNK2, EVA1A, EVC2, EVPLL, EVX2, EXO1, EYA1, EYA4, EZH2, F12, F2RL2, F5, F7, FABP5, FADS2, FADS6, FAM107A, FAM107B, FAM110C, FAM111B, FAM124A, FAM162B, FAM163A, FAM163B, FAM167A, FAM221A, FAM222A, FAM228A, FAM90A1, FAP, FASN, FAT2, FAT3, FAT4, FAXDC2, FBP2, FBXL2, FBXL22, FBXL8, FBXO17, FCER1A, FCGBP, FCGR3B, FCRLB, FERMT2, FEV, FEZ1, FEZF1, FFAR2, FGF10, FGF17, FGF2, FGF7, FGFBP1, FGFR2, FGFRL1, FGL1, FHIT, FHL1, FHL5, FHOD3, FILIP1, FILIP1L, FLNA, FLNC, FLRT2, FLRT3, FMN2, FN1, FOLH1, FOLR1, FOSL1, FOXB2, FOXD1, FOXD3, FOXD4, FOXE1, FOXF1, FOXF2, FOXI1, FOXI2, FOXL2, FOXM1, FOXN1, FOXN4, FOXP2, FOXQ1, FOXS1, FREM1, FRMD3, FRMD6, FRMD7, FRRS1L, FUT2, FUT3, FUT6, FXYD6, FZD7, FZD8, G0S2, GABRA3, GABRB2, GABRB3, GABRD, GABRP, GAD1, GADD45G, GAL, GAL3ST3, GALNT13, GALNT5, GALNT6, GALNT7, GALNT9, GALR1, GAS1, GAS2L2, GATA3, GATA4, GATA5, GATM, GBP6, GCK, GCNT1, GCNT3, GCNT4, GCOM1, GDF1, GDF10, GDF15, GDF7, GDPD1, GDPD2, GFRA2, GGT6, GGTLC2, GIPC2, GJA1, GJA3, GJB1, GJB2, GJB3, GJB4, GJB5, GJC1, GJD3, GLB1L3, GLDN, GLI3, GLIS1, GLIS3, GLOD5, GLT1D1, GLYATL1, GMDS, GNAL, GNAO1, GNAZ, GNG11, GNG13, GOLM1, GPC2, GPD1, GPLD1, GPM6A, GPM6B, GPR149, GPR156, GPR15LG, GPR160, GPR161, GPR37, GPR37L1, GPR75, GPR87, GPRASP1, GPRC5B, GPRC5D, GPRC6A, GPRIN1, GPX2, GPX3, GPX6, GPX8, GRAMD1B, GRHL3, GRIN2A, GRIN3A, GRM4, GRPR, GRXCR1, GSC, GSDMA, GSTA1, GSTA2, GSTM1, GSTM2, GSTM3, GSTM4, GSTM5, GSTP1, GTSE1, H1-2, H1-4, H2AC15, H2AC17, H2AC25, H2AC8, H2AJ, H2BC15, H2BC26, H3C10, H3C14, H4C11, H4C16, H4C5, H4C8, HAAO, HABP2, HACD1, HACD4, HAGHL, HAO1, HAPLN1, HAPLN4, HAS2, HAS3, HASPIN, HBA1, HBA2, HBB, HBQ1, HCAR2, HCAR3, HCN2, HCN4, HECTD2, HEPH, HES4, HES6, HEY2, HFE, HHIPL2, HIF3A, HJURP, HLA-DMB, HLF, HMGCLL1, HMMR, HNF1A, HOGA1, HOXA7, HOXB2, HOXB3, HOXB4, HOXB5, HOXB6, HOXB7, HOXB8, HOXB9, HOXC13, HOXC4, HOXC5, HOXC6, HOXD11, HOXD12, HOXD13, HOXD3, HOXD4, HOXD8, HPCAL4, HPD, HPN, HPX, HR, HRH2, HS3ST2, HS3ST3A1, HS3ST4, HS3ST5, HS3ST6, HS6ST3, HSD11B1, HSD17B13, HSD17B2, HSD17B3, HSF4, HSPA1A, HSPA1B, HSPA4L, HSPA6, HSPB3, HSPB6, HSPB7, HSPB8, HTR1E, HTR2A, HUNK, ID1, ID3, ID4, IER3, IFI6, IGDCC4, IGF2BP2, IGSF1, IGSF10, IL11, IL18R1, IL19, IL1A, IL1R2, IL1RAPL1, IL1RN, IL20, IL20RB, IL33, IL33R, IL36R, IL36RN, IL5RA, IL6ST, ILDR2, INAVA, INHBC, INKA1, INKA2, INMT, INPP5D, INSC, INSM1, INSYN1, INSYN2A, INSYN2B, IP6K3, IQGAP3, IQSEC3, IRAG1, IRAG2, IRAK3, IRF5, IRF7, IRX1, IRX4, ISG15, ISL2, ISX, ISYNA1, ITGA1, ITGA2, ITGA5, ITGA8, ITGA9, ITGB1BP2, ITGB3, ITGB4, ITGB6, ITGB8, ITGBL1, ITIH5, ITLN1, ITPR1, ITPRID1, ITPRIPL1, IVL, IZUMO4, JAKMIP2, JAZF1, JPH2, JPH4, KANK2, KANK4, KATNAL1, KCNA2, KCNA4, KCNAB1, KCNB1, KCNC2, KCNE5, KCNF1, KCNG1, KCNG3, KCNH1, KCNH4, KCNH5, KCNH8, KCNIP1, KCNIP3, KCNJ1, KCNJ13, KCNJ15, KCNJ16, KCNJ3, KCNJ5, KCNJ8, KCNK10, KCNK12, KCNK15, KCNK3, KCNMA1, KCNMB1, KCNN2, KCNQ1, KCNQ4, KCNQ5, KCNS1, KCNS2, KCNT2, KCNU1, KCP, KCTD14, KIAA0408, KIAA1210, KIAA1614, KIF12, KIF14, KIF15, KIF18B, KIF20A, KIF25, KIF26A, KIF26B, KIF2C, KIF4A, KIF5A, KIFC1, KIFC2, KIRREL1, KIRREL3, KISS1R, KIT, KITLG, KLF5, KLF8, KLHL13, KLHL14, KLHL17, KLHL30, KLHL33, KLHL35, KLHL4, KLHL5, KLK15, KLK6, KLRF1, KNG1, KNL1, KRT1, KRT13, KRT14, KRT15, KRT16, KRT2, KRT222, KRT23, KRT24, KRT4, KRT5, KRT7, KRT9, KRTAP5-1, KSR1, KY, L1CAM, L1TD1, L3MBTL4, LAMB3, LARGE1, LCA5, LCN1, LCN12, LCN15, LCN6, LCN8, LCN9, LDB3, LEFTY1, LENG9, LFNG, LGALS4, LGALS7, LGALS7B, LGI3, LGR6, LHFPL1, LHX1, LIMS2, LIMS3, LINGO2, LINGO3, LIPC, LIPE, LIPG, LIX1, LMO3, LMOD1, LMX1B, LOC391322, LONRF3, LPA, LPAR1, LPAR5, LPCAT2, LPL, LPP, LRCH2, LRFN1, LRFN5, LRGUK, LRP1B, LRP2, LRP4, LRRC17, LRRC2, LRRC26, LRRC31, LRRC3B, LRRC4, LRRC56, LRRC7, LRRIQ1, LRRK2, LRRN1, LRRN3, LRRTM1, LRRTM3, LSAMP, LURAP1, LUZP2, LVRN, LY6D, LY6G6D, LY75, LYPD6B, LYVE1, MAB21L2, MACC1, MACIR, MADCAM1, MAG, MAGEA11, MAGEB4, MAK, MAL, MAMDC2, MAMDC4, MAML2, MAMLD1, MAMSTR, MANEAL, MAOB, MAP1A, MAP1B, MAP3K19, MAP3K20, MAP3K8, MAPK12, MAPK8IP2, MARCKSL1, MARCO, MARVELD1, MASP1, MAT1A, MATK, MATN2, MATN4, MBNL2, MBNL3, MBOAT2, MCAM, MCC, MCCC2, MCF2, MCM10, MCMDC2, MCOLN2, MDH1B, ME1, MECOM, MEF2B, MEIS1, MEIS2, MELK, MESP1, MET, METTL24, METTL26, MEX3A, MFAP5, MFSD2A, MGAM, MGARP, MGAT4C, MGAT5B, MICAL2, MIOX, MIPEP, MKI67, MLC1, MME, MMP1, MMP10, MMP13, MMP16, MMP26, MMP9, MMRN1, MND1, MNX1, MOB3B, MON1B, MOV10L1, MPP2, MPZ, MPZL2, MR1, MRAP2, MRO, MROH7, MRPL12, MRPL41, MS4A8, MSH5, MSI1, MSLN, MSMB, MSRB3, MST1R, MTCL3, MTMR11, MTMR8, MTTP, MUC15, MUC2, MUC21, MUC4, MUC6, MXD3, MXRA7, MYBL2, MYH11, MYL5, MYL9, MYLK, MYO1G, MYO3B, MYO6, MYOCD, MYOF, MYORG, MYRIP, NAALADL2, NACAD, NACC2, NAGS, NAV2, NCALD, NCAM1, NCAPG, NCAPH, NCCRP1, NCMAP, NCS1, NDNF, NDP, NDRG2, NDRG4, NECAB1, NEFH, NEFL, NEFM, NEGR1, NEIL3, NEK2, NEK5, NELL2, NETO2, NEURL1B, NEURL3, NEXN, NFE2L3, NHLH2, NHS, NHSL2, NICOL1, NID1, NIPAL4, NKAIN1, NKAPL, NKX2-3, NKX6-1, NLGN3, NLRP12, NLRP13, NLRP8, NME1-NME2, NMUR1, NOG, NOS1, NOX1, NOX4, NPAS4, NPFFR2, NPPC, NPR1, NPR2, NPW, NR4A3, NRCAM, NRG1, NRG2, NRK, NRP2, NRXN1, NRXN3, NSG1, NT5C1A, NT5E, NTF3, NTF4, NTM, NTN4, NTRK1, NTRK2, NTRK3, NUDT10, NUDT8, NUF2, NUP210, NXPE4, NXPH2, NYAP1, NYNRIN, ODAD3, OGDHL, OGN, OLFM4, OLFML1, OLFML2A, OLIG1, OLIG3, ONECUT2, OOEP, OPCML, OPRPN, OR13A1, OR2B6, OR4N4, OR51E1, OR51E2, OR52R1, OR5AU1, OR7A5, OR7C1, OTX1, OVCH2, P2RX1, P2RX2, P2RX5, P2RX6, P2RY11, P2RY12, P2RY2, PABPC1L, PABPC1L2A, PABPC1L2B, PADI1, PADI2, PADI3, PAEP, PAK3, PAK5, PALLD, PALM3, PAPPA, PAPPA2, PAQR5, PAQR6, PAQR7, PAQR8, PARM1, PATE1, PATE2, PATE3, PATE4, PAX1, PAX2, PAX8, PBK, PCARE, PCBP3, PCDH10, PCDH11X, PCDH7, PCDH9, PCDHA1, PCDHA10, PCDHA11, PCDHA12, PCDHA13, PCDHA2, PCDHA4, PCDHA5, PCDHA6, PCDHA7, PCDHA8, PCDHB11, PCDHB16, PCDHB2, PCDHB3, PCDHB8, PCDHB9, PCDHGA1, PCDHGA5, PCDHGB1, PCDHGB2, PCLAF, PCP4, PCP4L1, PCSK1N, PCSK2, PCSK6, PCYT1B, PDE1C, PDE5A, PDE7B, PDGFC, PDGFD, PDIA2, PDILT, PDK4, PDLIM5, PDLIM7, PDPN, PDZK1, PDZRN4, PEAK1, PEG10, PEG3, PENK, PEX10, PFKFB3, PGA5, PGAP4, PGC, PGCKA1, PGF, PGM5, PGR, PHEX, PHF21B, PHGR1, PHLDA1, PHYHIP, PHYHIPL, PI16, PIEZO2, PIK3C2G, PIK3R1, PIMREG, PIP, PIP5K1B, PIP5KL1, PIPOX, PITPNM3, PITX1, PITX2, PIWIL2, PIWIL4, PKD1L2, PKHD1L1, PKIB, PKMYT1, PLA2G2A, PLA2G3, PLA2G4A, PLA2G7, PLAAT1, PLAAT5, PLAC9, PLAG1, PLBD1, PLCH1, PLCL1, PLEKHA2, PLEKHH2, PLIN4, PLK1, PLLP, PLN, PLP1, PLP2, PLPP7, PLS3, PLXNA4, PMP2, PNCK, PNLIP, PNMA1, PNMA2, PNMA8A, PNMA8B, PNMT, PODXL2, POF1B, POLN, POLQ, PON3, POPDC2, POPDC3, POTEB, POU2AF3, POU2F3, POU3F1, POU3F3, POU5F1B, PPARGC1A, PPARGC1B, PPEF1, PPFIA2, PPM1E, PPM1L, PPP1R12B, PPP1R14B, PPP1R14C, PPP1R1A, PPP1R1C, PPP1R3C, PPP2R2B, PPP3R2, PRAC1, PRAME, PRC1, PRDM11, PRDM16, PRDM5, PRDM6, PRDM8, PRELID2, PREX2, PRICKLE1, PRICKLE2, PRIMA1, PRKCA, PRKCB, PRKG1, PRLR, PRND, PRODH, PROM1, PRPH2, PRPS2, PRR16, PRR22, PRR7, PRRG4, PRSS1, PRSS12, PRSS16, PRSS35, PRTFDC1, PSD, PTCHD1, PTGDS, PTGER2, PTGER3, PTGES, PTGIS, PTGS1, PTGS2, PTP4A3, PTPRH, PTPRT, PTPRZ1, PTRHD1, PTTG1, PTX4, PYCR1, PYCR3, PYGL, PYGM, QPRT, QRICH2, QSOX1, RAB11FIP2, RAB17, RAB19, RAB26, RAB38, RAB3B, RAB40A, RAB40AL, RAB9B, RABEP2, RAC3, RAD21L1, RAD51, RAD54L, RADX, RAET1E, RAET1G, RALGAPA2, RAMP1, RAP1GAP, RAPGEFL1, RARB, RASAL1, RASGRF1, RASGRF2, RASL10B, RASL11B, RASL12, RASSF5, RBFOX1, RBFOX3, RBMS3, RBP1, RBP4, RBPMS, RBPMS2, RCAN2, REC8, REEP1, REG3G, RELL2, REPS2, RERG, RET, RGN, RGS10, RGS11, RGS13, RGS22, RGS7, RGS7BP, RGS9, RHBDL3, RHCG, RHEX, RHOB, RHOBTB2, RHPN1, RIMKLA, RIMS3, RIMS4, RIPK3, RIPPLY1, RNASE1, RNASE11, RNASE12, RNASE7, RND2, RND3, RNF112, RNF128, RNF157, RNF175, RNF180, RNF182, RNFT2, ROBO1, ROBO2, ROPN1, ROPN1B, ROPN1L, ROR2, ROS1, RPE65, RPGRIP1, RPL22L1, RPL36A, RPL39, RPRML, RRM2, RSPH1, RSPH14, RSPH4A, RSPO2, RSPO3, RTN4RL2, RTP1, RUMY2, RUMY4, RUNX1T1, RXRG, S100A14, S100A16, S100A2, S100A6, S100B, S1PR5, SAC3D1, SACK1A, SACK1B, SACK1C, SAG, SALL1, SAMD10, SAMD12, SAMD5, SAPCD1, SAPCD2, SAXO5, SBK1, SBSPON, SCARA3, SCARA5, SCG5, SCGB1A1, SCGB1D4, SCGB2A1, SCGB3A1, SCHIP1, SCIN, SCN11A, SCN2B, SCN5A, SCN7A, SCNN1A, SCNN1D, SCRG1, SCUBE1, SCUBE3, SDC1, SDK1, SDS, SEC14L5, SEC23A, SELE, SEMA3A, SEMA3D, SEMA5A, SEMA6D, SEMA7A, SEMG1, SEMG2, SERINC4, SERPINA1, SERPINA11, SERPINA5, SERPINB1, SERPINB11, SERPINB13, SERPINB3, SERPINB5, SERPINF2, SFRP4, SFRP5, SFTPA2, SFTPB, SFTPC, SGCA, SGCB, SGCE, SGCG, SGK1, SGO1, SGPP2, SH2D1B, SH3GL3, SH3PXD2B, SH3RF1, SHC2, SHC4, SHCBP1, SHISAL1, SHOX2, SIAH3, SIGLEC6, SIK1, SIM1, SIM2, SIX2, SKA1, SKA3, SKAP1, SKIDA1, SLC10A4, SLC10A5, SLC13A2, SLC14A1, SLC16A12, SLC16A4, SLC16A5, SLC16A6, SLC16A7, SLC17A4, SLC18A2, SLC19A1, SLC1A3, SLC1A6, SLC22A10, SLC22A16, SLC22A2, SLC23A3, SLC24A3, SLC24A4, SLC24A5, SLC25A10, SLC25A22, SLC25A27, SLC25A45, SLC26A1, SLC26A3, SLC26A5, SLC26A6, SLC26A7, SLC28A3, SLC2A4, SLC2A5, SLC2A9, SLC30A3, SLC31A2, SLC33A2, SLC34A2, SLC34A3, SLC35F4, SLC38A11, SLC38A5, SLC39A2, SLC41A2, SLC43A1, SLC44A5, SLC45A2, SLC46A2, SLC47A1, SLC4A11, SLC4A4, SLC51A, SLC52A1, SLC5A7, SLC5A8, SLC6A11, SLC6A17, SLC6A2, SLC6A3, SLC7A11, SLC7A14, SLC7A5, SLC8A1, SLC8A2, SLC9A4, SLCO1A2, SLCO1B3-SLCO1B7, SLCO2A1, SLCO3A1, SLCO4C1, SLFN12, SLIT1, SLIT3, SLITRK2, SLITRK3, SLITRK6, SLMAP, SLPI, SMCO3, SMOC1, SMPDL3B, SMR3A, SMR3B, SMS, SMTN, SMTNL2, SNAI2, SNAP25, SNCG, SNPH, SNX31, SNX7, SORBS1, SORCS2, SOSTDC1, SOWAHA, SOX10, SOX14, SOX15, SOX3, SOX5, SOX7, SOX8, SP5, SP6, SPAG5, SPARCL1, SPART, SPATA18, SPATA6, SPC24, SPC25, SPDYA, SPEG, SPINK1, SPINK13, SPINK2, SPINK8, SPINT3, SPINT4, SPMAP2, SPMIP5, SPMIP8, SPOCK3, SPON1, SPON2, SPTBN2, SRARP, SRD5A2, SRMS, SSPN, SSTR1, SSTR2, ST3GAL1, ST6GALNAC2, ST6GALNAC4, ST8SIA1, STAC, STAC2, STARD4, STARD8, STEAP4, STIL, STK26, STK32A, STK32C, STK33, STON1-GTF2A1L, STOX2, STRC, STUM, STX19, STXBP5L, SULT1A2, SULT1E1, SULT2A1, SULT4A1, SV2A, SV2B, SV2C, SVIL, SVOPL, SYCE1L, SYCP2L, SYNE3, SYNM, SYNPO2, SYT10, SYT8, SYT9, TACC1, TACR2, TAF7L, TAFA1, TAFA2, TAGLN, TARP, TBC1D3G, TBX1, TBX2, TBX4, TBX5, TCEAL2, TCEAL7, TCF7L1, TDRD1, TDRD6, TEDC2, TEDDM1, TEKT4, TENM1, TENM2, TENT5A, TENT5B, TERB2, TERT, TES, TFAP2B, TFF3, TGFB1I1, TGFB3, TGFBR3, TGM1, TGM3, TGM4, TGM5, THBS4, THPO, THRSP, THSD7B, TIMP3, TIMP4, TINAGL1, TK1, TLCD1, TLR2, TLR3, TM4SF19, TMC5, TMEM100, TMEM108, TMEM114, TMEM132A, TMEM132C, TMEM132E, TMEM139, TMEM145, TMEM154, TMEM158, TMEM169, TMEM171, TMEM178A, TMEM184A, TMEM196, TMEM200B, TMEM200C, TMEM213, TMEM217, TMEM229A, TMEM253, TMEM35A, TMEM37, TMEM40, TMEM45B, TMEM47, TMEM52, TMEM63C, TMEM74B, TMIE, TMLHE, TMOD2, TMPRSS11A, TMPRSS11D, TMPRSS4, TMSB15A, TMT1A, TMT1B, TMTC4, TNFRSF18, TNFSF11, TNFSF12-TNFSF13, TNIK, TNMD, TNN, TNNI3K, TNS1, TNS4, TOP2A, TOR4A, TOX3, TP53AIP1, TP53INP1, TP63, TPM1, TPM2, TPRG1, TPRN, TPSG1, TPX2, TRH, TRHDE, TRIB1, TRIB3, TRIM29, TRIM31, TRIM36, TRIM49D2, TRIM6, TRIM61, TRIM9, TRIP13, TRO, TROAP, TRPC1, TRPC3, TRPC4, TRPC6, TRPM2, TRPM3, TRPM4, TRPM5, TRPM8, TSACC, TSHZ2, TSHZ3, TSLP, TSPAN1, TSPAN18, TSPAN19, TSPAN2, TTBK1, TTK, TTLL6, TUBB2A, TUBB3, TULP1, TWIST1, UBE2C, UBXN10, UCN, UFSP1, UGT1A3, UGT2B4, UGT2B7, UGT3A1, UGT3A2, UGT8, ULBP1, ULBP2, UNC5A, UNC5B, UNC5C, UPK1A, UPK2, UQCC3, USH1G, USP44, UTS2, VAV3, VAX1, VAX2, VCL, VEGFD, VEPH1, VGLL1, VIT, VSNL1, VSTM2L, VTCN1, VWA5A, VWA5B2, VWCE, WDR97, WFDC1, WFDC10A, WFDC2, WFDC6, WFDC8, WFDC9, WFIKKN1, WFIKKN2, WIF1, WNT10A, WNT16, WNT2B, WNT3A, WNT7A, WNT9B, WSCD2, WWC3, XG, XKR4, XKR5, XKRX, XPNPEP2, YBX2, YJEFN3, YPEL1, ZBED2, ZBTB7C, ZCCHC12, ZDHHC11, ZDHHC15, ZEB1, ZEB2, ZFHX4, ZFP57, ZFPM2, ZGLP1, ZIC2, ZIC3, ZIC5, ZMYND10, ZNF114, ZNF154, ZNF185, ZNF30, ZNF385B, ZNF454, ZNF483, ZNF486, ZNF488, ZNF516, ZNF536, ZNF556, ZNF560, ZNF655, ZNF660, ZNF692, ZNF695, ZNF711, ZNF750, ZNF804A, ZNF98, ZNHIT2, ZP1, ZP3, ZSCAN4

Column: pone.0140862.s005.xlsx-Sheet1-Unnamed_1
Caption: participants (129 genes for miR-182, 95 genes for miR-200c, and 55 genes for miR-221) (**S4 Table**)  The result of using Spearman rank correlation to test the association between expression levels of miRNA-182, miR-200c and miR-221 and their predicted targets in PCa patients (n = 481).(XLSX)  Click here for additional data file
Genes (270): ACE2, ADAMTS18, ADGRA2, ADGRB3, ADGRL3, AJUBA, AMPH, ANGPTL1, ANO6, APBA2, APLN, ARHGAP20, ARK2C, ASPH, ASTN1, ATP1B1, B4GALNT1, BCL11A, BCL2, BDNF, BMERB1, BNC2, C3orf70, CAMKK2, CASKIN1, CBLN4, CBX2, CCNA2, CCND2, CCNJL, CDC42EP3, CELF2, CEP55, CFL2, CHST2, CLIC4, CNR1, CNTFR, COL13A1, CORO1C, CRACD, CTNND2, CXCL11, DDIT4, DIXDC1, DLGAP2, DLX1, DMD, DMRT2, DNAAF9, DNAJB5, DNAJC15, DOK4, DPYSL3, DTNA, DUSP19, E2F2, EDNRA, EDNRB, ELAVL2, ELMOD1, EMX2, EPHB1, ERBB4, ERG, FAM107A, FAM107B, FAT2, FAT3, FERMT2, FHL1, FILIP1L, FN1, FOXF1, FOXF2, FOXP2, FOXQ1, FRMD6, GATA4, GCNT1, GJA3, GLI3, GNAO1, GPM6A, HAS2, HECTD2, HLF, HMGCLL1, HOXA7, HOXB5, HS3ST3A1, IGF2BP2, IL6ST, INSM1, ITGB3, ITGB8, ITPR1, JAZF1, KANK2, KCNH5, KCNK10, KCNQ4, KIF26A, KIT, KLF5, KLHL13, KLHL14, L1CAM, LCA5, LDB3, LIPG, LMOD1, LPP, LRCH2, LRP1B, LRRC4, LRRC7, MACIR, MAK, MAMDC2, MANEAL, MAP1A, MAP1B, MAP3K20, MBNL2, MBOAT2, MCC, MECOM, MEIS1, MEIS2, MET, MEX3A, MFAP5, MMP16, MXD3, MYLK, MYRIP, NAV2, NCALD, NCAM1, NCS1, NEGR1, NHS, NID1, NIPAL4, NOG, NOX4, NR4A3, NRCAM, NRG1, NRK, NSG1, NTF3, NTN4, NYAP1, OLIG3, ONECUT2, PABPC1L2B, PALLD, PAPPA, PAQR5, PCDH10, PCDH7, PCDHA1, PCDHA10, PCDHA11, PCDHA12, PCDHA13, PCDHA2, PCDHA4, PCDHA5, PCDHA6, PCDHA7, PCDHA8, PCLAF, PCSK2, PDE5A, PDE7B, PDPN, PDZRN4, PEG10, PEG3, PENK, PHF21B, PHYHIPL, PIK3R1, PLCH1, PLCL1, PLEKHA2, PLS3, PPARGC1A, PPM1E, PRC1, PRDM16, PRIMA1, PRKCA, PRPS2, PTCHD1, PTGER3, PTPRZ1, RAB11FIP2, REEP1, REPS2, RET, RIMS3, RIMS4, RND2, RND3, ROR2, SAMD12, SAMD5, SBK1, SCHIP1, SCN5A, SCUBE3, SDC1, SEC23A, SEMA5A, SEMA6D, SGCE, SH3PXD2B, SHC4, SHCBP1, SIK1, SLC14A1, SLC18A2, SLC44A5, SLC4A4, SLC7A11, SLCO3A1, SNAI2, SNAP25, SOX5, SPTBN2, ST8SIA1, STOX2, STUM, STXBP5L, TACC1, TBX1, TCF7L1, TGFBR3, TIMP3, TMEM145, TMEM169, TMEM178A, TMEM47, TMOD2, TNFSF11, TNS1, TOX3, TP53INP1, TRIB3, TSHZ2, TTBK1, TUBB2A, TUBB3, VCL, VEGFD, WWC3, XKR4, ZDHHC15, ZEB1, ZEB2, ZFHX4, ZFPM2, ZIC2, ZIC3, ZIC5, ZNF711
